Source: Rummagene, which extracts columns of genes from supplementary tables. Genes are given as human symbols even where the study used another organism, and not in the table's order.

Genes (7): CD3E, CD4, CD44, CD48, ITGB2, SPN, TRB
Column: main.nxml-Table_2-Gene_name

Paper: PMC11418137
